Paper: PMC12354152
Source: Rummagene, which extracts columns of genes from supplementary tables. Genes are given as human symbols even where the study used another organism, and not in the table's order.

Column: 10142_2025_1675_MOESM7_ESM.xlsx-TableS2-Genesymbol
Genes (181): A4GALT, A4GNT, ABO, ALG1, ALG10, ALG10B, ALG11, ALG12, ALG13, ALG14, ALG2, ALG3, ALG5, ALG6, ALG8, ALG9, B3GALNT1, B3GALNT2, B3GALT1, B3GALT2, B3GALT4, B3GALT5, B3GALT6, B3GAT1, B3GAT2, B3GAT3, B3GLCT, B3GNT2, B3GNT3, B3GNT4, B3GNT5, B3GNT6, B3GNT7, B3GNT8, B3GNT9, B4GALNT1, B4GALNT2, B4GALNT3, B4GALNT4, B4GALT1, B4GALT2, B4GALT3, B4GALT4, B4GALT5, B4GALT6, B4GALT7, B4GAT1, C1GALT1, CERCAM, CHPF, CHPF2, CHSY1, CHSY3, COLGALT1, COLGALT2, CSGALNACT1, CSGALNACT2, DPM1, DPY19L1, DPY19L2, DPY19L3, DPY19L4, EOGT, EXT1, EXT2, EXTL1, EXTL2, EXTL3, FKRP, FKTN, FUT1, FUT2, FUT3, FUT4, FUT5, FUT6, FUT7, FUT8, FUT9, GALNT1, GALNT10, GALNT11, GALNT12, GALNT13, GALNT14, GALNT15, GALNT16, GALNT17, GALNT18, GALNT2, GALNT3, GALNT4, GALNT5, GALNT6, GALNT7, GALNT8, GALNT9, GBGT1, GCNT1, GCNT2, GCNT3, GCNT4, GCNT7, GLT1D1, GLT6D1, GLT8D1, GLT8D2, GXYLT2, GYG1, GYG2, GYS1, GYS2, HAS1, HAS2, HAS3, LARGE1, LARGE2, LFNG, MFNG, MGAT1, MGAT2, MGAT3, MGAT4A, MGAT4B, MGAT4C, MGAT4D, MGAT5, MGAT5B, OGT, PIGA, PIGB, PIGM, PIGV, PIGZ, POFUT1, POFUT2, POFUT3, POFUT4, POGLUT1, POGLUT2, POGLUT3, POMGNT1, POMGNT2, POMT1, POMT2, QTGAL, QTMAN, RFNG, ST3GAL1, ST3GAL2, ST3GAL3, ST3GAL4, ST3GAL5, ST3GAL6, ST6GAL1, ST6GAL2, ST6GALNAC1, ST6GALNAC2, ST6GALNAC3, ST6GALNAC4, ST6GALNAC5, ST6GALNAC6, ST8SIA1, ST8SIA2, ST8SIA3, ST8SIA4, ST8SIA5, ST8SIA6, STT3A, STT3B, TMTC1, TMTC2, TMTC3, TMTC4, UGCG, UGGT1, UGGT2, UGT8, XXYLT1, XYLT1, XYLT2
